Paper: PMC3044673
Source: Rummagene, which extracts columns of genes from supplementary tables. Genes are given as human symbols even where the study used another organism, and not in the table's order.

Column: 1471-2164-12-98.nxml--Gene_symbol
Caption: sets containing expression data from healthy muscle biopsies (GSE13070 [14]; n = 59 and GSE508**6**)  Further validation of genes having bimodal expression (FDR < 0.05) in Pima Indians with bimodal expression of those genes in other populationsGenes with no Association of Expression and GenderGSTM1ERAP2HLA-DRB1ACTN3MAOAHLA-DRB5NR4A2HLA-CSLC44A5NR4A3HSPC157THNSL2ABCC6C19orf62Genes with Association of Expression and GenderDDX3YEIF1AYRPS4Y1UTYUSP9YZFYCYorf15BACTBTTTY10CD24ARG2TPRG1
Genes (23): THNSL2 BABAM1 GSTM1 HLA-DRB5 ACTB NR4A3 ERAP2 HLA-DRB1 RPS4Y1 TPRG1 ACTN3 CD24 MAOA NR4A2 ZFY USP9Y ABCC6 HLA-C ARG2 EIF1AY DDX3Y UTY SLC44A5

Column: 1471-2164-12-98.nxml--Gene
Genes (30): MEIS2 ABCC6 RNF213 GSTM1 ACTN3 HLA-DRB1 RPL18 ERAP2 CCN1 COPS7A ELOF1 ARF1 THNSL2 COX6C SLC44A5 BABAM1 RAD23A PKDREJ BACE1 HLA-DRB5 NR4A2 PLEKHJ1 CHAC1 MYL2 MAOA OR8H1 HMGCS2 TMEM70 HLA-C KLRD1
